Paper: PMC5352385
Source: Rummagene, which extracts columns of genes from supplementary tables. Genes are given as human symbols even where the study used another organism, and not in the table's order.

Column: oncotarget-08-8095-s002.xlsx-Table_S2-Table_S2_Complete_list_of_somatic_mutation_of_five_CSCNETs
Caption: CSCNETs were profiled via WES with 136.83X mean sequencing coverage across the targeted bases (**Supplementary Table 1**)
Genes (726): A2M ABCE1 ABCF1 ADAM22 ADAM30 ADAMTS14 ADAMTS9 ADD3 ADGRA3 ADGRB2 AFDN AGL AKAP9 AKNA ALCAM ANAPC7 ANK2 ANKRD17 ANOS1 ANTXR2 AP2A2 AP3B1 APP ARFGEF2 ARFGEF3 ARHGAP11A ARHGAP35 ARHGAP5 ARHGEF1 ARHGEF10 ARHGEF18 ARID1B ARID2 ARID4A ARIH1 ASPM ATF7IP ATG2B ATN1 ATP11B ATP2B1 ATP2B2 ATP6V0E1 ATRN ATRX ATXN2 AUP1 AZIN1 B4GALNT3 BAHD1 BAIAP3 BAZ1A BAZ1B BBS7 BCKDK BCL11A BEND3 BIRC6 BLTP1 BLTP2 BMPR2 BNIP2 BOD1L1 BRCA2 BRD10 BRWD1 BTRC BZW1 C2CD3 C3 CA9 CABIN1 CADM3 CAMKK1 CAMSAP1 CARM1 CARS2 CASK CASKIN2 CBFA2T3 CC2D2A CCDC22 CD109 CDAN1 CDC27 CELSR1 CELSR3 CENPF CEP350 CERCAM CGN CHD2 CHD7 CHPF CIZ1 CLCN2 CLK2 CLOCK CLSTN3 CMSS1 CNOT1 CNTROB COL15A1 COL1A2 COL4A6 COL5A2 COL6A3 COL7A1 CPAMD8 CPLANE1 CR2 CREB3L2 CREBBP CRMP1 CROCC CSMD3 CTC1 CTSC CTSK CUL3 CYP8B1 DBNL DCAF5 DDB1 DDOST DDX20 DDX51 DDX60 DEGS1 DENND2B DEPDC5 DGKH DHX29 DHX9 DIDO1 DLC1 DLG5 DMTF1 DNA2 DNAH1 DNAJC13 DNMT1 DOCK8 DONSON DTL DUOX2 DUSP11 DYNC1H1 DYNC2H1 ECE1 EDEM3 EFR3B EGLN2 EIF2AK4 EIF2B5 EIF3A EIF3B EIF3E EIF4ENIF1 EIF5B ELP1 EMILIN2 EML5 ENKD1 EP300 EP400 EPAS1 EPHB6 EPN2 EPRS1 ERBB4 ERH EVL EWSR1 EXOC4 EXOC7 F13A1 FAP FAT1 FBN1 FBXL4 FHOD1 FKBP8 FLNA FLNC FLT3LG FN1 FOXP2 FOXRED1 FREM1 FRMD8 FRY FRYL FSTL1 FXR1 FYN GALK2 GALNT10 GALNT2 GAPVD1 GART GAS7 GBF1 GBP1 GCN1 GFPT1 GLG1 GLI2 GOLGA4 GOLGA5 GOLM2 GORASP2 GPC4 GPD2 GPHN GREB1 GRIN2C GTF3C5 GTPBP1 GTSE1 GUK1 HEATR1 HEATR5B HECTD1 HECTD4 HEPH HERC1 HERC5 HIF3A HIP1R HIPK3 HIRA HNRNPUL1 HP1BP3 HSPG2 HYDIN IARS2 IDH1 IFT52 IGF1R IGFN1 ILDR2 INA INF2 INO80 INSR INTS1 INTS8 INTS9 IPO5 ITCH ITGA11 ITGAL ITGAV ITGAX ITGB2 ITSN2 JAK2 JMJD1C KANK1 KATNB1 KCNH4 KCNH6 KCNH8 KCNK10 KDM2A KDM5A KDM5C KIAA0930 KIAA1217 KIAA1958 KIF15 KIF1A KIF26B KMT5B KNTC1 LAMB3 LAMC3 LAMP1 LARP1 LCLAT1 LENG1 LENG8 LIMCH1 LIME1 LIN37 LIPE LMTK1 LPAR2 LRATD2 LRBA LRIG1 LRP1 LRP4 LRP5 LRP6 LRPAP1 LRPPRC LRRC56 LRRK2 LRWD1 LTA4H LTBP3 LYST LZTS2 MAB21L1 MAD2L1BP MAN1A2 MAN2A2 MAN2B2 MAP1B MAP2K5 MAP3K6 MAPKAP1 MARK3 MAST3 MCMBP MDN1 MED13 MED15 MEPCE MIA3 MICAL3 MICALL1 MINK1 MIS18BP1 MLH3 MLST8 MLYCD MMP11 MMP24 MMS19 MON1A MON2 MPRIP MRGPRG MRGPRX4 MSH2 MSH6 MST1R MTCL1 MTHFD1 MTHFD1L MTMR14 MTOR MUC2 MUC4 MUC5B MYBBP1A MYH11 MYH6 MYH9 MYO5A MYO5C MYO7B MYO9A MYO9B MYOF NASP NBAS NBEA NBEAL2 NCAPD3 NCAPG NCAPG2 NCKAP5L NCOA3 NDST1 NECTIN3 NEDD4 NEK9 NF1 NFIC NFRKB NFU1 NIBAN2 NIPBL NLK NLRC5 NLRP1 NMRAL1 NNAT NNT NOL11 NOL8 NOP2 NOS1AP NOTCH3 NPAT NPC1 NRIP1 NUMA1 NUMB NUP188 NWD1 OBSCN OGA OLFML2A OR1N1 OR4F15 OSBP2 OTUD6A P3H4 P4HA3 PAM PAPSS1 PAQR7 PARL PARP14 PARP2 PCDHB6 PCLO PCM1 PCNX1 PCNX4 PDLIM7 PDZD4 PFKL PHC3 PHF14 PHIP PIEZO1 PIEZO2 PIGG PIKFYVE PITPNM2 PKD2 PKN3 PLA2G6 PLCH2 PLEC PLEKHA4 PLEKHF2 PLEKHG3 PLK2 PLS1 PLXDC2 PLXNA3 PLXNB1 PLXNC1 PLXND1 PNISR PNKD PNPLA7 POLA2 POLD1 POLR2A POLR3A POR POT1 PPL PPM1B PPRC1 PRC1 PRDM15 PRDM4 PREX1 PRKCI PRORP PRPF40A PRR14L PRRC2A PRRC2B PRSS16 PSD4 PSMC3 PSMD2 PTEN PTK7 PTPN13 PTPN14 PTPN6 PTPRA PTPRM PUM2 QRICH2 QSER1 RAB11FIP2 RAB3GAP1 RAD17 RAF1 RALGAPA1 RANBP17 RANBP2 RAPGEF6 RAPH1 RASA1 RBM27 RBM5 RBMX RC3H1 RC3H2 RCOR2 RECQL5 REV3L RHBDF1 RIC8A RIC8B RICTOR RIF1 RIN3 RNF19B RNF213 ROBO3 RPAP1 RSRC2 RUSC2 SACK1E SACK1H SAE1 SAFB SALL1 SART3 SASS6 SBF2 SBNO1 SCAP SCN8A SCPEP1 SCRIB SDK1 SEC24B SECISBP2L SEMA4D SENP6 SETD2 SETX SGSH SGSM2 SH2D3A SH3BP4 SH3PXD2B SHOC2 SIN3B SIPA1L2 SKIC3 SLC16A3 SLC1A4 SLC25A13 SLC26A11 SLC2A1 SLC44A5 SLC4A2 SLIT2 SMAD4 SMARCC2 SMC1A SMC2 SMC3 SMC6 SMCHD1 SMG6 SNRNP200 SORBS3 SORT1 SOS1 SPAG5 SPAG9 SPARC SPECC1 SPEG SPEN SPG11 SPTBN2 SPTBN5 SPTY2D1 SRCAP SRI SRRM2 SSBP2 SSH2 STAG1 STAG2 STARD9 STAU2 STEAP3 STK32C STRAP SUPT6H SUPV3L1 SYMPK SYNE1 SYNE2 SYPL1 SZT2 TAB2 TACC2 TAF4 TAL2 TAOK2 TARS1 TASOR TASOR2 TBC1D14 TBC1D4 TBCK TBK1 TBL3 TBX3 TC2N TCEA3 TELO2 TENM3 TES TGFB2 TGM1 THADA THAP11 THAP9 THBD THBS3 THSD7A THYN1 TICRR TJP1 TJP2 TLE2 TLN1 TLN2 TMEM106B TMEM94 TMT1A TMX2 TNIK TNRC18 TOE1 TONSL TOP2B TPP2 TRABD TRAPPC10 TRIO TRIP11 TRIP12 TRPM4 TRPM7 TSC1 TSC2 TSSC4 TTC17 TTC21B TTLL4 TUBGCP2 TUFM UBA2 UBA6 UBA7 UBAP2 UBE2K UBE2O UBE3C UBE4B UBR2 UBR4 UBR5 UMPS UNC13A UNC13B UPF2 URGCP USP11 USP16 USP20 USP40 USP42 USP47 USP53 USP54 USP7 USP9X UTP15 UTRN VDAC2 VMP1 VPS13A VPS13B VPS13C VPS13D VWDE WDFY3 WDR20 WDR24 WDR81 WHR1 WNK1 WNK2 WRN WRNIP1 WWC2 XAF1 XPNPEP3 XPO4 XPO5 XPO7 XPR1 YLPM1 YME1L1 ZBTB5 ZBTB7C ZC3H4 ZC3H7A ZDHHC4 ZDHHC8 ZEB2 ZFC3H1 ZFHX3 ZFX ZFYVE1 ZFYVE16 ZFYVE26 ZMYM1 ZMYM2 ZMYM6 ZMYND11 ZNF117 ZNF14 ZNF142 ZNF267 ZNF276 ZNF516 ZNF521 ZNF564 ZNF638 ZNF687 ZSCAN29 ZUP1

Column: oncotarget-08-8095-s002.xlsx-Table_S3-Table_S3_The_list_of_463_mutation_sites_from_114_recurrently_muated_genes_in_more_than_three_samples_³50_from_five_CSCNETs
Caption: CSCNETs were profiled via WES with 136.83X mean sequencing coverage across the targeted bases (**Supplementary Table 1**)
Genes (112): ADGRA3 AGL ANKRD17 AP2A2 ARHGAP35 ARHGEF18 ARID4A ATRX BAZ1A BCL11A BEND3 BIRC6 BLTP1 C3 CAMKK1 CBFA2T3 CD109 CELSR3 CENPF CHPF CNTROB COL7A1 CROCC DENND2B DHX9 DYNC1H1 EFR3B EIF2AK4 EIF5B ERBB4 FBXL4 FLNC FOXP2 FREM1 FRY GALNT10 GCN1 GOLGA4 HERC1 HSPG2 INTS1 JAK2 JMJD1C KANK1 KIF1A LENG8 LIME1 LRP1 LRWD1 LTBP3 MLH3 MMP24 MON2 MPRIP MSH2 MST1R MUC5B MYH11 MYO5C MYO7B NBEA NF1 NIPBL NUMB OBSCN OLFML2A PCLO PCNX1 PIEZO1 PIEZO2 PLEC PLXNC1 PNKD PPL PTEN PTPN13 RC3H2 RCOR2 RHBDF1 RICTOR RIF1 RNF19B RUSC2 SALL1 SGSH SH2D3A SH3BP4 SIPA1L2 SMARCC2 SMC3 SNRNP200 SPTBN2 SPTBN5 SSBP2 TACC2 TBC1D14 THSD7A TNRC18 TRAPPC10 TSC2 TTC21B UBA7 UBR2 UBR4 UBR5 URGCP VPS13A VPS13C VPS13D WDR81 ZMYM2 ZSCAN29

Column: oncotarget-08-8095-s002.xlsx-Table_S5a_CSCNET-Table_S5_a_List_of_recurrently_mutated_gene_shared_across_NETs_including_SCLC_SINET_panNET_NET_cell_lines_and_our_CSCNETs
Caption: CSCNETs were profiled via WES with 136.83X mean sequencing coverage across the targeted bases (**Supplementary Table 1**)
Genes (113): ADGRA3 AGL ANKRD17 AP2A2 ARHGAP35 ARHGEF18 ARID4A ATRX BAZ1A BCL11A BEND3 BIRC6 BLTP1 C3 CAMKK1 CBFA2T3 CD109 CELSR3 CENPF CHPF CNTROB COL7A1 CROCC DENND2B DHX9 DYNC1H1 EFR3B EIF2AK4 EIF5B ERBB4 FBXL4 FLNC FOXP2 FREM1 FRY GALNT10 GCN1 GOLGA4 HERC1 HSPG2 INSR INTS1 JAK2 JMJD1C KANK1 KIF1A LENG8 LIME1 LRP1 LRWD1 LTBP3 MLH3 MMP24 MON2 MPRIP MSH2 MST1R MUC5B MYH11 MYO5C MYO7B NBEA NF1 NIPBL NUMB OBSCN OLFML2A PCLO PCNX1 PIEZO1 PIEZO2 PLEC PLXNC1 PNKD PPL PTEN PTPN13 RC3H2 RCOR2 RHBDF1 RICTOR RIF1 RNF19B RUSC2 SALL1 SGSH SH2D3A SH3BP4 SIPA1L2 SMARCC2 SMC3 SNRNP200 SPTBN2 SPTBN5 SSBP2 TACC2 TBC1D14 THSD7A TNRC18 TRAPPC10 TSC2 TTC21B UBA7 UBR2 UBR4 UBR5 URGCP VPS13A VPS13C VPS13D WDR81 ZMYM2 ZSCAN29

Column: oncotarget-08-8095-s002.xlsx-Table_S5b_panNET-TableS_5_b_List_of_recurrently_mutated_gene_shared_across_NETs_including_SCLC_SINET_panNET_NET_cell_lines_and_our_CSCNETs
Caption: CSCNETs were profiled via WES with 136.83X mean sequencing coverage across the targeted bases (**Supplementary Table 1**)
Genes (118): ABCA7 ABCB4 ADAMTS8 ADGRG4 AFMID AHNAK AKAP6 ANXA8L1 ARMC5 ATP6V0A1 BCL9L BRD1 C21orf58 CAMSAP2 CCDC158 CD1A CD1C CEP135 CILP COL1A1 CPNE8 CRTAC1 CSPG4 DAXX DDI1 DDIT4 DEFB118 DNAJC5 DYNC1H1 DZIP1L EED EIF3D ENOX1 FGF12 FRMD4A G6PC2 GABRQ GLUD2 GZMA H2BC5 HCAR1 HIP1 HIPK3 HSD17B4 IGBP1 IGFN1 IL1RAPL1 INPP5B IRS1 ITGAX KANK1 KAT2B KATNAL2 KCNC2 LCN8 LILRB5 LPA LRP1 LYPD3 MAMDC2 MAP1A MAP3K10 MAP4 MEN1 MOCS1 MRGPRX3 MYC MYH6 NAA25 NF1 NID2 NINL OXCT2 PAF1 PDE8A PDP1 PGLYRP3 PIK3CA PLAC1 PLEKHG4 POFUT3 PRKCB PRPF4 PRRX2 PTEN PTPRC RTTN SAMSN1 SLC1A4 SLC25A23 SLC35E2B SP8 SPPL2C STON2 SULT2A1 TATDN2 TDRKH TENM1 TFCP2L1 THAP12 TMC4 TRPM3 TSC2 TTC21B TWSG1 TXNDC2 UACA UNC5C UNC5D USP29 ZDHHC11 ZEB2 ZNF229 ZNF543 ZNF557 ZNF787 ZNF93 ZZEF1

Column: oncotarget-08-8095-s002.xlsx-Table_S5c_SCLC-Table_S5_c_List_of_recurrently_mutated_gene_shared_across_NETs_including_SCLC_SINET_panNET_NET_cell_lines_and_our_CSCNETs
Caption: CSCNETs were profiled via WES with 136.83X mean sequencing coverage across the targeted bases (**Supplementary Table 1**)
Genes (154): ABCA1 ABCA4 ABCB1 ABCC9 ADAM12 ADAM29 ADAMTS16 ADCY1 ADGRL4 AFF2 AHNAK AHNAK2 ANK2 APBB1IP ASPM ASTN1 ATR BAZ1B BLTP1 BNC2 BPIFC BRD3 BRINP3 CALCR CDH18 CNTNAP2 CPS1 CR1 CSMD1 CSMD3 CUBN DLC1 DMD DNAH3 DNAH9 DOP1A DST EBF3 EIF4G3 ELMO1 EP300 EYS FAM47A FASLG FAT1 FAT3 FAT4 FBXO10 FCRL5 FLG GALNT17 GRIN2A GRM3 HCN1 HMCN1 HTT HUWE1 IL1RAPL1 IQGAP3 KCND2 KIAA1549 KLHL34 KRT5 L1CAM LAMA2 LPA LRP1B LRP2 LRP5 LRRK2 LTBP1 MACF1 MAP2 MARCO MORC1 MUC17 MUC4 MYH2 MYH8 NDST4 NUMA1 OBSCN OGDH OR10Z1 OR4A15 OR4C11 OR4N4 OR5D14 OR5I1 OR5L2 PCDH10 PCDHA3 PCDHB7 PCNX1 PDE4B PDE4DIP PI4KA PIK3AP1 PIK3CG PKHD1 PKHD1L1 PLEC PLEKHG4 PLXNA4 POLQ POM121L12 PRDM9 PTPRC RB1 ROS1 RTTN RYR1 RYR2 SACS SATB2 SCN10A SCN9A SDK1 SEMA6D SI SMO SNCB SORCS1 SPTA1 SRCAP SYNE1 SYNE2 SZT2 TAF1L TAS2R1 TENM1 TP53 TRIM51 TRPV5 TUBA3C UNC13C UPF2 USP29 USP32 VPS13A VPS13B WDR49 ZAN ZDBF2 ZEB2 ZFHX3 ZFHX4 ZNF230 ZNF254 ZNF257 ZNF536 ZNF804A ZNF99 ZSWIM4

Column: oncotarget-08-8095-s002.xlsx-Table_S5d_SINET-Table_S5_d_List_of_recurrently_mutated_gene_shared_across_NETs_including_SCLC_SINET_panNET_NET_cell_lines_and_our_CSCNETs
Caption: CSCNETs were profiled via WES with 136.83X mean sequencing coverage across the targeted bases (**Supplementary Table 1**)
Genes (12): ANK2 ATM CACNA1E EIF1AX FAT1 MACF1 MUC16 MUC7 MYH2 NBPF10 PITPNM2 TTN

Column: oncotarget-08-8095-s002.xlsx-Table_S5eNETcellLine-Table_S5_e_List_of_recurrently_mutated_gene_shared_across_NETs_including_SCLC_SINET_panNET_NET_cell_lines_and_our_CSCNETs
Caption: CSCNETs were profiled via WES with 136.83X mean sequencing coverage across the targeted bases (**Supplementary Table 1**)
Genes (1425): A1BG AADACL4 ABCA13 ABCA7 ABCA9 ABCB11 ABCC9 ABCD2 ABCF3 ABCG2 ABHD16B ABHD17C ABI3BP ABL2 ACADS ACAN ACAT1 ACR ACSS3 ACTRT1 ADA2 ADAM10 ADAM11 ADAMDEC1 ADAMTS12 ADAMTS13 ADAMTS15 ADAMTS19 ADAMTS20 ADAMTS3 ADAMTS6 ADAMTS7 ADCY4 ADCY6 ADGB ADGRA3 ADGRG1 ADGRG3 ADGRG4 ADGRG6 ADGRL1 ADGRV1 ADRA2C AEN AFF1 AFF2 AFG1L AGO2 AGPAT2 AHCTF1 AHI1 AHNAK2 AIRE AK8 AKAP9 ALAS2 ALDH16A1 ALDH1L1 ALDH8A1 ALKBH1 ALMS1 ALPK1 AMER3 AMIGO2 AMPH ANGPT2 ANK3 ANKRD12 ANKRD27 ANKRD28 ANKRD33B ANKRD40 ANKRD50 ANKRD52 ANKS6 ANO1 AP1G1 AP2A1 AP3B1 APC APC2 APEX2 APMAP APOL2 APPL2 AQP9 AQR ARAF ARB2A ARC ARF3 ARFGEF3 ARHGAP22 ARHGAP24 ARHGAP25 ARHGAP28 ARHGAP29 ARHGAP32 ARHGAP36 ARHGAP39 ARHGAP45 ARHGEF12 ARHGEF15 ARL13A ARMH3 ARNT ARPP21 ARSD ART3 ASB4 ASH1L ASIC2 ASIC5 ASNS ASTN1 ASXL1 ASXL3 ATAD1 ATAD5 ATM ATN1 ATP10B ATP12A ATP1A4 ATP2A3 ATP6V0D2 ATP6V1A ATP8B4 ATRNL1 ATXN2 ATXN2L AVEN AWAT2 AZU1 B3GNT2 B3GNT7 B4GALT1 BAIAP2L2 BASP1 BAZ2B BCL11A BCOR BEST2 BICD1 BIRC2 BLTP3B BMX BOLL BPTF BRAT1 BRCA1 BRD4 BRINP3 BRPF1 BTBD17 C12orf42 C14orf39 C19orf38 C1QBP C1R C1orf116 C1orf74 C2CD4D C2orf76 C5 C7orf57 C9orf50 CA5A CABCOCO1 CABS1 CACNA1A CACNA1B CACNA1H CACNA2D4 CALHM5 CALN1 CAMK1D CAMKV CAMSAP1 CAPN1 CAPN10 CAPN15 CAPRIN2 CAPSL CARD14 CARMIL1 CARMIL3 CASKIN1 CASKIN2 CATSPERT CBFA2T3 CC2D1B CCDC102B CCDC134 CCDC171 CCDC175 CCDC178 CCDC191 CCDC80 CCDC83 CCDC88C CCDC93 CCN2 CCNA1 CCP110 CCSER1 CCSER2 CCT8L2 CD163 CD300E CD47 CDC27 CDC42 CDC42EP4 CDC73 CDH12 CDH13 CDH17 CDH22 CDH4 CDH6 CDH9 CDHR2 CDHR3 CDK5RAP2 CDKL4 CDYL CEBPE CECR2 CELSR2 CEMIP CEMIP2 CENPF CEP126 CEP135 CEP68 CFAP46 CFAP58 CHD1 CHD5 CHDH CHL1 CHMP1A CHMP6 CHST13 CHST15 CHTF18 CHUK CKAP2 CLCA2 CLCN1 CLCN2 CLCN3 CLCN6 CLDN14 CLDN3 CLDN4 CLEC1A CLEC4D CLHC1 CLINT1 CLPB CMTR2 CMYA5 CNOT1 CNOT12 CNPY4 CNTN3 CNTNAP5 CNTRL COG5 COL11A1 COL12A1 COL13A1 COL14A1 COL17A1 COL18A1 COL19A1 COL1A1 COL21A1 COL22A1 COL23A1 COL25A1 COL3A1 COL4A2 COL6A1 COPA COQ2 CPB1 CPD CPED1 CPN1 CPNE4 CPS1 CPT1C CPZ CR2 CRB2 CREB3L4 CREBBP CRELD1 CRLF2 CROCC CRTC2 CSF1 CSMD1 CSMD3 CSPP1 CTCFL CTNNA2 CTNND2 CTSF CYP11B2 CYP20A1 CYP4F11 CYTH4 CYTIP DAAM1 DAB1 DACH1 DACT1 DACT2 DAZL DCAF10 DCAF8 DCBLD1 DCHS1 DCHS2 DCUN1D3 DDB2 DDX23 DDX51 DDX53 DENND11 DENND1A DENND1B DES DGKB DGKD DGKE DHRS4 DHRSX DHX16 DHX29 DIDO1 DIO2 DIPK1C DIRAS1 DIS3L2 DLC1 DLGAP2 DMAP1 DMBT1 DMD DMXL2 DNAAF6 DNAH11 DNAH17 DNAH5 DNAH6 DNAH8 DNAH9 DNAJC5B DNM3 DOCK10 DOCK2 DOHH DOK2 DOK4 DOP1B DPYD DSCAM DSG1 DSG3 DST DTL DTNB DUSP16 DYNC2I2 DYNC2LI1 DYSF DZANK1 E2F1 EBF4 ECD ECE2 EEF2K EFCAB13 EFHC2 EGF EGFLAM EGLN3 EHBP1L1 EHMT2 EIF4G2 ELFN2 ELMOD1 ELOVL3 EMID1 EML5 ENAM ENTPD7 ENTREP2 EP300 EPB41L3 EPC1 EPHA3 EPHA5 EPHB1 EPHB6 EPHX4 EPPK1 ERICH3 ERO1A ERO1B ESRP2 ESRRA ESYT1 ETNK1 EVC2 EXOC3 EXOC4 EXPH5 EYS F13B F2 F8 FAM135B FAM13C FAM170A FAM171A1 FAM185A FAM47A FARP1 FASN FASTKD4 FAT4 FBH1 FBLN7 FBN1 FBN2 FBN3 FBXO11 FBXO24 FBXO30 FBXO40 FBXO46 FBXO47 FBXO6 FCGBP FCHSD1 FEM1A FER1L5 FER1L6 FFAR4 FGFR4 FHIP1A FHIP1B FHIP2B FHL2 FIP1L1 FKBP5 FLG FLG2 FLNB FLRT3 FLT4 FLYWCH1 FMN2 FN1 FNDC3B FNDC9 FOSL2 FOXF1 FOXG1 FOXN3 FREM1 FRG1 FRK FRMPD1 FRMPD4 FSD1L FSHR FSTL5 FTHL17 FUT5 GAB4 GABRA2 GABRA3 GABRA4 GABRB1 GABRG1 GAD2 GAL GALK1 GALM GALNT14 GALNT15 GALNT6 GALNT8 GAPVD1 GARIN5B GARRE1 GAS2L2 GAS2L3 GBP5 GCNT2 GGA2 GGH GH2 GHR GK2 GLDC GLG1 GLI1 GLI2 GLIPR1L2 GLYR1 GNA14 GNAS GNL3L GORAB GPC5 GPR135 GPR149 GPR171 GPR179 GPR45 GRAMD1B GRAMD1C GRAMD4 GRIA3 GRIA4 GRID1 GRIN3A GRSF1 GSDMA GSDMB GSE1 GSN GSTO2 GTF2F1 GTPBP3 GTPBP8 GUCY2F H2AC12 H3C4 H3C6 H3C7 H4C6 HAPLN2 HARBI1 HAS1 HCFC1 HDAC4 HDAC5 HEATR1 HEBP1 HECTD3 HECW1 HECW2 HENMT1 HEPH HES3 HES7 HEXIM2 HGF HHIPL1 HIF3A HIPK4 HIVEP2 HMCN1 HMGA2 HMX1 HOXA2 HPSE HRNR HS3ST5 HSPG2 HTT IDH3A IGF2R IGFN1 IGSF1 IGSF21 IKBKG IL16 IL3RA IL5RA IL6R ILDR1 IMPA2 INHBA INPP4A INSM2 INSYN2B INTS3 IQGAP2 IQSEC3 IRX1 ITGA6 ITGA8 ITGAE ITGB2 ITIH6 ITLN1 ITPR1 ITPRID2 IVL JAG1 JCAD JMJD1C JUP KALRN KANK4 KASH5 KBTBD11 KCNA5 KCND2 KCNH8 KCNJ11 KCNJ4 KCNJ9 KCNK13 KCNT2 KCTD16 KDF1 KDM5B KDR KEAP1 KHDC1 KIAA0825 KIF12 KIF14 KIF17 KIF26B KIF3C KIRREL1 KLF17 KLF4 KLHL10 KLHL20 KLHL23 KLHL34 KLHL4 KLHL40 KMT2A KNDC1 KPNA3 KPRP KRT35 KRT38 KRT84 KRT85 KRTAP26-1 LAMA1 LAMA2 LAMA3 LAMA5 LAMB4 LAMC2 LAMTOR2 LANCL2 LARS1 LARS2 LAT2 LCE1C LDHC LEKR1 LEPR LHX4 LHX6 LHX8 LILRA1 LILRB4 LIMD1 LIN7B LINGO4 LIPF LIPM LMBRD1 LMBRD2 LMO7 LMTK3 LNPEP LOXHD1 LPA LRCH2 LRGUK LRIG3 LRP12 LRP1B LRRC25 LRRC41 LRRC43 LRRC4B LRRC7 LRRC8C LRRCC1 LRRD1 LRRIQ1 LRRK2 LRRN1 LRRTM4 LRTM3 LY6G6F LYST LZTS1 LZTS2 MAG MAGEB18 MAGEF1 MAGI3 MAMLD1 MAN2A2 MAP10 MAP2K3 MAP6 MAPK8IP2 MAPKBP1 MAST4 MAU2 MBD5 MBOAT7 MBTPS1 MCM8 MDC1 ME1 MED1 MED12 MED14 MEGF6 MEMO1 MESP1 METTL13 METTL8 MFF MFHAS1 MGAM MGAT4C MGAT5B MIA3 MICAL2 MID2 MKI67 MME MMP17 MMP8 MMUT MOCOS MORC2 MPV17L MRM1 MROH2B MRPL15 MRPL34 MRPL44 MRPS14 MSN MSR1 MSTN MTERF3 MTF1 MTO1 MTUS2 MUC12 MUC16 MUC17 MUC2 MUC21 MX1 MXRA5 MYBL2 MYBPC1 MYBPC2 MYCL MYH10 MYH11 MYH4 MYLK MYO18A MYO18B MYO1C MYO1F MYO3A MYO7B MYO9A MYO9B MYOG MYOM2 MZF1 N4BP3 NAA35 NAA38 NAB1 NAE1 NAGK NALCN NAV2 NCAN NCKAP5L NCOA7 NDC80 NDNF NDUFAF6 NDUFS1 NEB NEK7 NEMF NEURL4 NEUROD6 NEUROG2 NFS1 NHERF4 NINL NKAIN3 NLRC3 NLRC4 NLRP13 NMRK2 NOC3L NOC4L NOD2 NOL11 NPFFR2 NPHP1 NPL NPTXR NPY1R NR0B1 NR2E3 NR4A2 NR5A2 NRAP NRXN3 NSMCE4A NSUN3 NT5C1B-RDH14 NTMT2 NTNG1 NTSR2 NUB1 NUDT3 NUP133 NUP155 NUP214 NUP50 NWD2 OASL OAT OAZ3 OBI1 OBSCN OBSL1 OC90 OLFML1 OMD OPLAH OPN1LW OPN4 OR10AG1 OR10K1 OR10K2 OR10Z1 OR14C36 OR14I1 OR2AE1 OR2C3 OR2D3 OR2G6 OR2L2 OR2M2 OR2T1 OR2T6 OR4C11 OR4Q3 OR51B5 OR51I1 OR52K1 OR56A4 OR5D18 OR5H2 OR5K1 OR5L1 OR5M9 OR6C65 OR6Q1 OR7G2 OR8H2 OR8J3 OSBPL8 OSM OTUD4 OVCH1 OVOL2 OXCT1 OXNAD1 OXR1 P2RY10 PADI3 PAIP1 PALB2 PALM2AKAP2 PALM3 PAPPA PAPSS2 PAQR6 PAQR9 PARD3 PARD3B PARP4 PARVG PAX5 PAXBP1 PC PCDH15 PCDH18 PCDH8 PCDHA12 PCDHA3 PCDHA6 PCDHA8 PCDHAC1 PCDHGA11 PCDHGA2 PCDHGA3 PCDHGA5 PCDHGA7 PCDHGA8 PCDHGB2 PCDHGB7 PCDHGC3 PCF11 PCGF2 PCSK6 PCYOX1 PCYT1B PDCD6IP PDE11A PDE1C PDE4A PDE6B PDPN PDZRN4 PEAR1 PEPD PEX16 PFKFB2 PHF14 PHF8 PHKA1 PHLDB2 PHOX2B PI4KA PI4KB PIDD1 PIEZO2 PIGO PIGY PIM2 PIP4K2A PITPNM3 PITRM1 PKHD1 PKHD1L1 PKP2 PLA2G12B PLA2G4D PLA2G6 PLA2R1 PLAA PLAAT5 PLCB2 PLCB4 PLCG2 PLCH2 PLD2 PLEC PLEKHA1 PLEKHG3 PLEKHJ1 PLOD2 PLP2 PLPP2 PLSCR5 PLXNB2 PML PODXL2 POGLUT1 POLA1 POM121L12 POMT2 PON3 POT1 POU2F2 POU3F4 PP2D1 PPL PPM1H PPP1R16B PPP1R3A PPP1R8 PPP2R3C PRCC PRDM13 PREP PRKAA2 PRKAG2 PRKAR1B PRKCD PRKCQ PRKDC PRMT6 PROKR2 PRORP PROZ PRPF3 PRPF40A PRPF8 PRPH PRPSAP2 PRR29 PRRC2A PRRC2C PRRX1 PRSS33 PRSS53 PRUNE2 PSEN2 PSKH2 PSME4 PTCH1 PTGR3 PTPN1 PTPN22 PTPRF PTPRT PUS1 PYCR1 PYCR3 PYGM PYHIN1 PYROXD2 RAB11FIP1 RAB11FIP2 RAB29 RAD51AP1 RALGDS RAMP1 RAPGEF3 RASGEF1B RBM12B RBMXL3 RCBTB2 RDH8 REEP5 REG3A RELN RERE REV3L REXO1 RGS19 RGS22 RHBG RHOC RHOT2 RIC3 RIMS1 RMC1 RNF2 RNF213 RNF43 ROBO1 RP1 RPL13 RPL29 RPS15A RPS24 RPTOR RRBP1 RRP12 RTL9 RTN1 RUFY2 RUNX2 RWDD2A RYR2 SACK1B SACK1F SACS SAFB2 SALL2 SCN10A SCN11A SCN1A SCN2A SCN5A SCN7A SCUBE1 SCUBE3 SDHA SDK2 SEC31A SEC62 SEC63 SEMA3A SEMA4C SEMA6A SENP3 SENP7 SERPINA9 SERPINB7 SERPINH1 SETBP1 SETD1A SETD1B SETX SEZ6L2 SFMBT2 SGMS1 SH2D4A SH3RF2 SH3RF3 SHANK1 SHCBP1L SHISA9 SHLD2 SI SIAE SIT1 SKIC8 SLA SLAIN1 SLC10A7 SLC12A1 SLC12A8 SLC13A5 SLC14A2 SLC17A5 SLC18A2 SLC22A7 SLC23A3 SLC24A2 SLC25A16 SLC30A3 SLC32A1 SLC35F3 SLC38A10 SLC39A10 SLC41A1 SLC44A4 SLC47A1 SLC6A11 SLC6A7 SLC7A14 SLC7A8 SLC9C2 SLF2 SLIT1 SLIT2 SLIT3 SLK SMARCC2 SMG1 SMOC1 SMPDL3B SMYD1 SNAP25 SNAP91 SNX1 SNX18 SNX32 SNX4 SNX9 SOAT1 SOHLH1 SORCS3 SOX4 SP4 SPARCL1 SPATA13 SPATA31D1 SPATA31E1 SPATA7 SPCS3 SPEF2 SPEG SPHKAP SPRR2G SPTA1 SPTBN4 SQSTM1 SRCIN1 SSC5D SSRP1 ST6GAL2 ST8SIA5 STAB1 STAB2 STARD3 STARD8 STIM2 STK11 STX6 STXBP4 SUCO SUGCT SUPT3H SURF4 SUSD4 SV2C SVEP1 SYCP1 SYCP2 SYF2 SYNE1 SYNE2 SYNPO2 TAAR5 TACC2 TANC2 TANGO6 TAOK3 TAS2R16 TAS2R7 TASL TBC1D15 TBC1D25 TBC1D2B TDO2 TDRD6 TDRD9 TENM1 TENM2 TET3 TEX35 TFAM TG TGFBR3 TGM6 THAP4 THAP8 THBS1 THEMIS THRA TIA1 TINF2 TLL1 TLR4 TMED7 TMEM120B TMEM132C TMEM132E TMEM150C TMEM156 TMEM181 TMEM204 TMEM214 TMEM37 TMEM41A TMPRSS11B TMPRSS11F TNFRSF12A TNFRSF1B TNFRSF4 TNFRSF8 TNFSF15 TNIK TNK2 TNKS TNRC18 TNRC6B TNS3 TNXB TOP1MT TP53 TPR TRERF1 TRIM11 TRIM28 TRIM29 TRIM54 TRIM55 TRIM65 TRIM9 TRIOBP TRIP10 TRIP6 TRMT112 TRPC3 TRPC6 TRPM3 TRPM6 TRPM7 TRPS1 TRPV6 TSC2 TSKU TSLIG1 TSNARE1 TSR2 TTC22 TTC27 TTC29 TTF2 TTN TUT4 TXNRD2 TYR UBA52 UBAP1 UBASH3B UBR2 UBXN4 UCK1 UCP2 UGT3A1 UNC45B UNC5C UNC79 UNC93A URI1 USH2A USP2 USP25 USP28 USP29 USP39 USP42 USP54 UTP4 UTRN UTS2 VAV1 VAV3 VGLL3 VILL VPS13C VPS13D VWA3A VWA8 VWDE WBP1 WDFY3 WDFY4 WDR11 WDR17 WDR33 WDR53 WDR75 WDR81 WDR86 WDR88 WFDC10A WHRN WIF1 WNK2 WNK3 WNK4 WSCD2 WTIP XIRP2 XPO4 YAE1 ZAN ZAP70 ZBTB39 ZC3H18 ZCCHC8 ZFHX3 ZFHX4 ZFP2 ZFPM2 ZFR2 ZFYVE9 ZGRF1 ZIC3 ZIM2 ZIM3 ZKSCAN7 ZMYM1 ZNF100 ZNF135 ZNF142 ZNF175 ZNF18 ZNF215 ZNF229 ZNF267 ZNF341 ZNF345 ZNF347 ZNF358 ZNF44 ZNF469 ZNF500 ZNF517 ZNF518B ZNF536 ZNF555 ZNF556 ZNF646 ZNF669 ZNF672 ZNF676 ZNF703 ZNF711 ZNF732 ZNF737 ZNF770 ZNF786 ZNF792 ZNF814 ZNF835 ZNF875 ZNF99 ZP2 ZPBP ZRANB3 ZSCAN18 ZSCAN25 ZSCAN29 ZSCAN5B ZSWIM4 ZZEF1

Column: oncotarget-08-8095-s002.xlsx-Table_S6-Table_S6_List_of_seleceted_interesting_gene_mutation_of_five_CSCNETs
Caption: CSCNETs were profiled via WES with 136.83X mean sequencing coverage across the targeted bases (**Supplementary Table 1**)
Genes (7): ATRX ERBB4 NF1 PTEN RICTOR TSC1 TSC2

Column: oncotarget-08-8095-s002.xlsx-Table_S8a-Table_S8_a_List_of_recurrently_mutated_gene_shared_in_CT_other_NETs_and_our_CSCNETs
Caption: CSCNETs were profiled via WES with 136.83X mean sequencing coverage across the targeted bases (**Supplementary Table 1**)
Genes (238): ABCA1 ABCA4 ABCA7 ABCB1 ABCB4 ABCC9 ADAM12 ADAM29 ADAMTS16 ADAMTS8 ADCY1 ADGRL4 AFF2 AFMID AHNAK AKAP6 ANXA8L1 APBB1IP ARMC5 ASPM ASTN1 ATM ATP6V0A1 ATR BAZ1B BCL9L BNC2 BPIFC BRD1 BRD3 BRINP3 C21orf58 CACNA1E CALCR CAMSAP2 CCDC158 CD1A CD1C CDH18 CEP135 CILP CNTNAP2 COL1A1 CPNE8 CPS1 CR1 CRTAC1 CSMD1 CSMD3 CSPG4 CUBN DAXX DDI1 DDIT4 DEFB118 DLC1 DNAH9 DNAJC5 DOP1A DZIP1L EBF3 EED EIF1AX EIF3D EIF4G3 ELMO1 ENOX1 FAM47A FASLG FAT1 FAT3 FAT4 FBXO10 FCRL5 FGF12 FRMD4A G6PC2 GABRQ GALNT17 GLUD2 GRIN2A GRM3 GZMA H2BC5 HCAR1 HCN1 HIP1 HIPK3 HSD17B4 HTT HUWE1 IGBP1 IGFN1 IL1RAPL1 INPP5B IQGAP3 IRS1 ITGAX KAT2B KATNAL2 KCNC2 KCND2 KIAA1549 KLHL34 KRT5 L1CAM LAMA2 LCN8 LILRB5 LPA LRP1 LRP5 LRRK2 LTBP1 LYPD3 MACF1 MAMDC2 MAP2 MAP3K10 MAP4 MARCO MEN1 MOCS1 MORC1 MRGPRX3 MUC7 MYC MYH2 MYH6 MYH8 NAA25 NBPF10 NDST4 NID2 NINL NUMA1 OGDH OR10Z1 OR4A15 OR4C11 OR4N4 OR5D14 OR5I1 OR5L2 OXCT2 PAF1 PCDH10 PCDHA3 PCDHB7 PDE4B PDE4DIP PDE8A PDP1 PGLYRP3 PI4KA PIK3AP1 PIK3CG PITPNM2 PKHD1 PKHD1L1 PLAC1 PLEKHG4 PLXNA4 POFUT3 POLQ POM121L12 PRDM9 PRKCB PRPF4 PRRX2 PTPRC RB1 ROS1 RTTN RYR1 SACS SAMSN1 SATB2 SCN10A SCN9A SDK1 SEMA6D SI SLC1A4 SLC25A23 SLC35E2B SMO SNCB SORCS1 SP8 SPPL2C SPTA1 SRCAP STON2 SULT2A1 SYNE1 SYNE2 SZT2 TAS2R1 TATDN2 TDRKH TENM1 TFCP2L1 THAP12 TMC4 TRIM51 TRPM3 TRPV5 TUBA3C TWSG1 TXNDC2 UACA UNC13C UNC5C UNC5D UPF2 USP29 USP32 VPS13B WDR49 ZAN ZDBF2 ZDHHC11 ZEB2 ZFHX3 ZFHX4 ZNF229 ZNF230 ZNF254 ZNF257 ZNF536 ZNF543 ZNF557 ZNF787 ZNF804A ZNF93 ZSWIM4 ZZEF1

Column: oncotarget-08-8095-s002.xlsx-Table_S8a-Unnamed_1
Caption: CSCNETs were profiled via WES with 136.83X mean sequencing coverage across the targeted bases (**Supplementary Table 1**)
Genes (99): ADGRA3 AGL ANKRD17 AP2A2 ARHGAP35 ARHGEF18 ARID4A ATRX BAZ1A BCL11A BEND3 BIRC6 C3 CAMKK1 CBFA2T3 CD109 CELSR3 CENPF CHPF CNTROB COL7A1 CROCC DENND2B DHX9 EFR3B EIF2AK4 EIF5B ERBB4 FBXL4 FOXP2 FREM1 FRY GALNT10 GCN1 GOLGA4 HERC1 HSPG2 INSR INTS1 JAK2 JMJD1C KIF1A LENG8 LIME1 LRP1 LRWD1 LTBP3 MLH3 MMP24 MON2 MPRIP MSH2 MST1R MYH11 MYO5C MYO7B NBEA NIPBL NUMB OLFML2A PIEZO1 PIEZO2 PLXNC1 PNKD PPL PTPN13 RC3H2 RCOR2 RHBDF1 RICTOR RIF1 RNF19B RUSC2 SALL1 SGSH SH2D3A SH3BP4 SIPA1L2 SMARCC2 SMC3 SNRNP200 SPTBN2 SPTBN5 SSBP2 TACC2 TBC1D14 THSD7A TNRC18 TRAPPC10 UBA7 UBR2 UBR4 UBR5 URGCP VPS13C VPS13D WDR81 ZMYM2 ZSCAN29

Column: oncotarget-08-8095-s002.xlsx-Table_S8a-Unnamed_2
Caption: CSCNETs were profiled via WES with 136.83X mean sequencing coverage across the targeted bases (**Supplementary Table 1**)
Genes (32): ADGRV1 AFF3 ANKRD12 BLTP3A BPTF DNAH1 DNAH10 DNAH11 DNAH2 ERBB2 FBXW7 FCGBP FLNA FRAS1 GOLGB1 HELZ2 KMT2C KRAS MDN1 MED1 MTOR MYCBP2 MYH9 NBEAL1 NBEAL2 NFE2L2 NOTCH1 RNF213 SPEN TCHH TRRAP VCAN

Column: oncotarget-08-8095-s002.xlsx-Table_S8a-Unnamed_3
Caption: CSCNETs were profiled via WES with 136.83X mean sequencing coverage across the targeted bases (**Supplementary Table 1**)
Genes (8): BLTP1 DYNC1H1 KANK1 NF1 PCNX1 PTEN TSC2 TTC21B

Column: oncotarget-08-8095-s002.xlsx-Table_S8a-Unnamed_4
Caption: CSCNETs were profiled via WES with 136.83X mean sequencing coverage across the targeted bases (**Supplementary Table 1**)
Genes (23): ADGRG4 AHNAK2 ANK2 DMD DNAH3 DST EP300 EYS FLG HMCN1 LRP1B LRP2 MACF1 MAP1A MUC16 MUC17 MUC4 PIK3CA RYR2 TAF1L TP53 TTN ZNF99

Column: oncotarget-08-8095-s002.xlsx-Table_S8b-Table_S8_b_Percentage_of_the_recurrently_mutated_gene_shared_in_CT_other_NETs_and_our_CSCNETs_in_each
Caption: CSCNETs were profiled via WES with 136.83X mean sequencing coverage across the targeted bases (**Supplementary Table 1**)
Genes (11): ERBB2 FLNC KRAS MAPK1 MUC5B OBSCN PCLO PIK3CA PLEC TP53 VPS13A
